Paper: PMC3638713 (part 9 of 31)
Gene lists read by software from the paper's tables and supplementary files (Rummagene). Names were converted to human gene symbols, whatever the organism studied; row order is not kept.

Column: OTT-6-447-S4.xml.xls-t-test_p-value_threshold_0_01-Unnamed_68
Caption: Health. The fold changes of genes that were upregulated in cancer are also reported (**Supplementary Table 4**)  The fold change of genes that were upregulated in cancer
Genes (2168): SPTSSA, CSTF3, BICD2, TSHR, TRAPPC12, NUDT4, BCAT2, TRA2B, GCFC2, PPP2R5C, CACNB2, PNPLA2, TFB1M, POU2F1, SMC6, DALRD3, SNRPA, ATG5, MBD4, MAD2L1BP, TMEM183A, MRPS30, GON4L, CEPT1, MMP11, FBXW2, PEX5, ZNF34, IRF3, AZIN1, RABEP1, FCGR2C, MCM9, SFXN3, METTL9, PSME3IP1, HNRNPM, ZNF280D, PNPLA4, GCLC, CLASP1, DERA, TSPO, PHF8, ITGB3BP, DNA2, SIAH1, ANKRD2, STAP1, SIN3B, LRRN3, MYG1, COPS7A, BPGM, R3HDM1, UBE4B, STAMBP, INTS11, G6PD, WNT7A, VPS16, GARRE1, SLC14A1, SMIM8, HHEX, ZC2HC1A, PRIM2, PDS5B, MDN1, ZNF230, TYW1, AGAP4, ECHDC2, NAIP, ZNF518A, DGAT1, SELP, NFATC2IP, OCLN, ELAVL4, DXO, XPA, ALG6, ISCU, IPO5, SH3GLB1, SNX24, CLCN4, AKAP9, CD24, TRAPPC10, HPS4, RPS7, ITIH4, PLEKHB1, TOP6BL, LPIN2, AFTPH, TBC1D17, NT5C2, ELOVL5, NAAA, EIF4E2, CDK2, KCMF1, IGF2R, CUL5, RUSF1, H3-3B, ZNF500, ZNF227, DNAJB12, RNF31, DYNC1LI1, CTSH, CREBL2, APOBEC3G, RAB33B, RNASET2, PMS2, RANGRF, CKLF, CASP8AP2, HAUS4, VRK2, MFN1, TSPYL4, CD19, PFKM, WDR41, CEP41, IL24, KBTBD4, CNOT7, HLCS, DDX18, VAMP3, SLC35E3, CHD9, ARHGEF2, POLR2J2, KIR2DL3, AGAP9, SMARCE1, CUL4A, GATAD1, CYTH4, DUS4L, DHX57, ABAT, CAPG, MYH13, RPS3A, RNF41, DDB2, CD14, PLA2G6, GPLD1, ZRSR2, CELF2, LHPP, RAB5B, IFNA21, DCK, ATP5MG, TBX21, ZNF266, CDC25B, DDX49, ANKRD17, PGAP3, CCNG2, MDC1, CD2BP2, KLHDC2, DCLRE1C, ACADM, RAB31, SYN3, PKN1, KLHL21, CHD3, ANKMY2, ZNF780A, PCNP, GSDMD, RASA1, ORC4, LAMTOR2, ATOX1, SCCPDH, FAM8A1, R3HDM2, MAP3K5, RETREG2, SLC22A6, MTDH, RRAS2, WASHC3, RPS6KC1, UBE3B, NHLRC2, RABGAP1, ENTR1, CDH2, CNOT1, APOBEC1, NAA40, MINDY3, DNASE1L1, FLII, ZNF43, MEAF6, VGLL4, SIRT5, VPS28, OXSM, CDC14B, VPS39, FOXN1, GGA1, ITM2A, APBB1IP, AIDA, DST, NISCH, AIMP1, INPP1, LSM14A, TRMT1, RAC2, RMI1, RAB14, FNTA, CD79B, QRSL1, NNT, TPM1, DPP8, EHBP1, ALPK3, TAF6, ARL2BP, NAGPA, LDAH, TESC, NBPF11, CLEC16A, CEACAM1, NCOA3, CCNB1IP1, CLK3, TRMT13, NPM1, ZNF143, DGLUCY, NXT2, RPL23, NAE1, NPHP1, SPIN2B, MEF2D, GFOD2, SNX5, CAMK2G, ABR, ENDOU, CD46, LRRC14, RIGI, CCNL1, PBX2, GDI1, TCTN2, CEP192, MLLT10, AMY2A, STN1, MTMR4, CDC40, NME3, CGRRF1, PRR13, CCSER2, CTPS2, FBXO41, ENOPH1, CAD, PNN, TCL1B, VAMP5, WDR46, MIEF1, RASGRF1, DYNC2LI1, BICD1, DCLRE1A, ILRUN, ZNF710, TIMM17A, MED8, DDHD2, COIL, SUMO2, MORC2, RBM34, BBS10, POLD2, MIPEP, CYFIP1, TMEM41B, TREML2, WASHC2C, HLF, CDC23, SURF2, CREBBP, IFT70A, CYP4B1, CLCN6, CDK12, STX16, ING2, N4BP2L2, DENND4B, RPL12, IRAG2, SULT1A3, GPR161, PPP2R3C, DYNLT1, TPH1, TBC1D22A, ZBTB40, HAUS5, SMARCAL1, MPG, SLC26A3, CASP1, VPS8, ADD3, LMBRD1, GOLGA3, CSNK1E, AKR1A1, CCDC91, GRK6, LRP10, SAXO6, AJAP1, LXN, TIAL1, SLC12A9, ABCA5, STK25, CBX7, MPV17, COX7C, BTN3A2, SNRNP70, KIR2DS5, CMAS, ZNF175, TSNAX, TRIM34, ARFGEF1, FAM53B, NOP53, AUP1, ZBTB14, TBL1XR1, CALD1, GPM6B, TMEM243, CASP4, CZIB, MKNK1, KAZN, EIF4B, CDK14, H2BC17, TUBB, CTNNA1, PGLS, RCE1, BMI1, FKTN, CTSA, DNAAF2, DGCR2, TTC12, ARNT, ALDH1A1, ZNF221, DUS1L, CCDC69, MACF1, RNFT1, HLTF, PLXND1, NAXD, PNOC, LYRM9, LCK, MBD3, VPS13C, TBC1D3F, MTO1, RESF1, VPS45, PSPC1, KIR2DL5B, ATP2B4, NIPSNAP1, DTWD1, ITGAE, UBE2V1, GAB2, CHCHD7, COL9A3, AP4S1, UBE2D2, RNASEH2B, EIF2B1, ROR1, CAT, LPGAT1, CNOT3, GOLGA6L9, PMPCB, SNX27, MATR3, CNTRL, TUBG2, UEVLD, PIAS3, PFDN5, HSPA4, FOXO4, F11R, ZNF443, LPAR2, MAP2K6, CREG1, SMYD2, ZC4H2, SULT1A4, ADGRG3, CPEB1, CD5, ACAP1, GTPBP2, C2orf68, CFAP410, GADD45GIP1, CPNE1, PPIE, PSMC6, MSL3, PTPN6, FIG4, MAP1B, ANKRD10, FERRY3, TBC1D3H, MRTFB, LSM2, NOP16, ZNF23, PYGO1, FHIP2B, ALOX5, OAS1, MTHFD2L, STX6, ERG28, PGGHG, PNISR, BCL11A, USP21, RTN3, NBR1, IGSF3, ATP7A, GOLGA8B, PEDS1-UBE2V1, TSC1, RAB3GAP2, ZNF84, KIR2DL5A, KDM5B, ANO2, EOGT, ZNF76, BIN2, ANKRA2, ZNF512B, EAF2, ACAD8, LASP1, LRCH4, TTC9, EIPR1, SLC15A2, TCF3, FAM120A, SOD1, APOOL, SPIN2A, AP2A2, ZCCHC14, AGFG2, DBP, RHOT2, EHD1, PRPSAP1, C14orf93, TRAK1, ACIN1, COL4A5, NDUFS7, CC2D1A, ZMYM4, MTA1, MAP4K1, BMPR1A, NSFL1C, TYK2, MRPL42, FYCO1, ATP2B2, ATP1A3, RYK, ACAA1, FBXO7, RAB11B, GTF2H4, ZNF813, ST3GAL4, ARMH3, IMPDH1, AP2S1, FCER2, TEX261, TAF1A, DEK, ARID4B, SHMT2, NOD2, RAB9A, ZFC3H1, RBM6, ARHGAP19, PARP3, MNDA, NBAS, CDK5RAP1, PIGG, C11orf21, TRAPPC2, LGTN, KDM4A, CARD8, ZFP64, SSB, RSRC2, SEMA4F, DPH5, PAAF1, PIP4K2B, ERCC1, ZFPL1, RPS18, COMT, PRDX6, CUTA, APEX1, IDH3G, NUP85, GNPDA1, GTF2IRD1, JMJD7-PLA2G4B, NPFF, POLR2J, NPHP4, CAPN7, ARL1, TRIM37, IFT25, RPL37A, TNFSF13, ZNF639, VWA8, POLG2, TSR3, PRORP, SUPT20H, TTC27, GAL3ST1, CEP68, NEK3, NEMF, TRIP11, RPL14, TMEM120B, RNF187, PDK2, GPHRB, NDRG3, NCOR2, TBC1D1, WDR7, DGKA, LLGL1, CD8B, ZMYM6, LRRK1, ZNF415, HLA-DMA, HTATIP2, PRKAB1, ING4, ACYP1, FBXO24, SPINT2, ARFRP1, LTBP3, RIC3, PLBD1, METTL4, TSC22D3, REX1BD, MRPS27, LAMA5, TRD, NENF, SAFB, LY6D, CIITA, ANKRD27, UPF3A, BACE2, SGCA, RHOC, TRIM44, RERE, FAM111A, RCOR3, SSBP1, LRFN4, ZNF528, STX2, HEATR6, ARHGEF9, S100PBP, FGR, MSN, FRG1, COL9A2, WBP1L, H2BC9, NPR2, TAF9, SMARCB1, INTS12, CSNK2A2, AMMECR1, HNRNPDL, MPPE1, VPS13B, PEX3, TKFC, UNC45A, SYT17, AP3S2, NOL7, CAPNS1, TMPO, KIAA0586, SCAMP1, SIVA1, PTTG1IP, AMY1C, ZNF780B, PTGER3, PDE4DIP, OPHN1, PDGFRA, VAMP1, SLC3A1, PBLD, METTL25B, LYRM1, LBH, TNKS, PEDS1, METTL2B, CCDC92, C5, CIRBP, UBL5, ZNF235, PMPCA, LAMP1, HDAC3, PRKCB, ATP6V0E1, ANKLE2, AIP, GMFG, F5, GIP, COMMD9, RXYLT1, TADA3, HSD17B11, RBCK1, MNAT1, GLUD1, TCIRG1, CSH2, SF3A3, FUZ, C1RL, MAP4, AKAP8L, NAGLU, TAF11, DAPK3, INA, GPS1, APOBEC3F, CMTR1, FLI1, SRSF1, TXNRD2, NAALADL1, NDUFA3, BCL2, TRIM27, WDR83OS, ZMYM3, NFATC3, PKIA, KNTC1, CCDC88A, BTN3A1, MAST3, GALNS, GSTP1, IRF8, LYSET, FLAD1, TBXA2R, SOX12, NAGK, PDLIM7, MUSTN1, MRPL9, RAB13, APC, SNAP23, ZFYVE26, PTPRE, USP48, NOSIP, ZBED5, KIR2DL1, TBC1D31, ZNF580, SIDT2, GNS, FOXO1, GORASP1, PARP16, LONRF3, NCF4, ADO, PPWD1, MAPKAPK3, BAG4, SUCLG2, NFS1, TRIM29, CLSTN1, DCTD, PHACTR2, MTX2, NUMA1, CDA, STAT6, MRPS14, MED24, PPDPF, ZNG1B, DNAJC15, ZNF93, NELFCD, TGDS, DHRS12, XRCC1, SDHAF1, CBR4, DCUN1D2, NEFM, DDX17, EZH1, GALT, METTL16, CRHR2, SULT1A1, MTMR11, GALNT12, WDR6, KIZ, RAD17, CDC16, C2orf42, MARF1, CEP290, TIA1, AVL9, ADGRD2, C2CD2L, CORO1B, BBS9, ABCB4, PECAM1, ARPC1A, GOLGA8A, COMMD3, FGGY, AMY1B, CHMP4A, AGGF1, BAZ1B, ZNF211, PATZ1, MCTP2, KLF8, SELENOW, CD27, AATF, ZNF274, NBPF9, KMT2A, CSAD, TIMELESS, CYP2C8, RASSF7, MAPK3, CSK, CSTPP1, PHIP, DIDO1, CAPN1, GPBP1L1, EBAG9, CNBP, FCRL2, C1QTNF3, ZMYND11, WDR37, PMM1, ERCC5, PHB2, CABIN1, IL17RC, IKZF3, CCDC106, ST14, ASF1A, MRPL46, MTIF2, OFD1, MORC3, KIF2A, CSDE1, TRIM52, DMTF1, SEC31A, SZT2, HSD17B4, RNF13, PLA2G4B, NME7, LRRTM2, RNF126, CACYBP, BBS1, ITSN1, CHN2, NBPF14, TUT7, SLA, RING1, KANK1, HOXA4, MGAT1, DRAP1, CLN5, CUL1, ANKRD49, SYNE2, TNK1, HACD2, GATD3, IL7, SNX19, ENO2, AAMDC, RCN3, WAS, MAGEF1, OCRL, KLF9, RNF43, SLC33A1, FBXW11, AMIGO2, CDH9, CEBPD, NCDN, NIPSNAP2, TMEM63A, TENM1, MAP3K9, RSRP1, ABCC5, GPN3, NCKIPSD, CELSR3, CEACAM21, UBE3A, PRRC2A, DYRK4, INPP5F, RRAGB, CEP164, B3GAT3, PRKCSH, BTAF1, TLK1, C19orf73, CFDP1, RPL4, PPP1R12A, LIG1, MTAP, ATP5F1E, SHARPIN, RBM4B, RWDD3, DROSHA, SLC16A5, METTL8, PDS5A, FTO, M6PR, RPL23A, MAOA, NPC2, ZNF177, TRAPPC2L, CREB1, SNAPC2, NAT8, CARS2, ASCC1, SH3BP5, GRSF1, MICAL1, RIPOR2, CYFIP2, HMGN4, SELL, SAPCD1, PCBD1, SETD4, GLT8D1, AGBL2, STXBP2, MAN2B2, CEP97, DDX60, DPY30, PPP1CC, RPS15, EPS8L2, EXOC6B, FCGR2B, SERPINI1, ARL6IP5, DIPK1A, HSPA8, ZNF248, IQCB1, AK2, ATRX, PDCD2, TMEM8B, NSMCE4A, COLGALT1, TFAP2B, GTF3A, COL6A2, BNIP3, CTDSP1, DAP3, PRKCZ, SUN2, VAMP4, TNFSF12-TNFSF13, MAX, SDR39U1, IKZF1, ANKHD1-EIF4EBP3, DELE1, RPL17, DUSP22, EVL, MEMO1, MTM1, RPS6KA1, SLC25A11, NUDT6, OTUD3, SDHAF3, TCEAL4, TIMCC, ANAPC1, KCTD7, GOSR2, DYNC1I2, PTEN, ZNF106, SERPINB1, IQCC, TGOLN2, FAM193A, HEMK1, PUM3, LTA4H, PHF21A, CENPF, MED7, UNG, ETHE1, UNC119, SKAP1, MAP3K4, SP100, PCYOX1L, SYK, PHKG2, RPRD2, ZNF529, TLE4, SLC25A28, SET, ANAPC13, MAGEA2B, EIF4EBP3, POLI, RMND5A, TSC22D4, RANBP3, NEK9, SRSF5, CTBP1, TP53I3, JAK2, ORAI3, CDK19, RPAP3, C2CD5, WNK1, CHEK2, C6orf62, SLC25A24, SLC25A13, RAPGEF3, PDCD6IP, KYNU, CNOT4, MT1F, DCLK2, TMSB4Y, USP25, RAB4B, PACS2, ARL6IP4, LYRM2, PRPSAP2, SLC35D2, ATRAID, ANKRD28, KHDC4, INTS8, EFHC1, TBCB, ARHGAP12, ZNF337, MCAM, ABCA6, IGBP1, DDX41, APPBP2, POT1, SMARCC2, HDDC2, MT1X, DCAF1, ATP2C2, OVCA2, MAP2K2, ZNF254, ZNF614, COASY, MCM3AP, GTF3C2, INTS3, GABBR1, RABGAP1L, WDR91, CHCHD3, FASLG, TNFAIP8, GRK2, RFXANK, RPS27, AHNAK, SEC23IP, TMEM131, ZNF692, METTL17, UNC93B1, SRSF7, MSL1, POLR3K, RTN4, PC, TUBGCP5, PEX7, PYCARD, C2CD2, NCOA1, MVP, NSUN5, PRPF39, HNRNPU, BABAM2, ECHS1, POLD4, GAB1, DNAJC13, CLCC1, FASTK, HMG20B, PRMT3, COPS6, RPL3, DICER1, VRTN, MPHOSPH9, ELOVL2, GRN, RAB4A, CHMP7, NR2F6, HAGH, ERLIN2, CD52, DENND2D, RREB1, ZNF506, SUPT7L, ITGB1BP1, ACSM3, MNMIP1, FARP2, PAXIP1, USP6, GGPS1, PPP2R5A, RNF111, MFSD12, FASTKD1, DUT, MRNIP, DHPS, ECI1, SAP25, FASTKD5, DNAJC28, POLR2E, TRAPPC6A, SNX1, SMYD3, SPIDR, WDR59, XPC, ANOS1, KAT8, ZNF589, GIT2, CCL23, CEP104, TNPO1, MARK2, ATM, DNAH6, MYL10, CCDC59, HACD1, DENND10, ZNF83, SPOCK3, YEATS2, RBM10, NPTN, NUCB1, H2BC3, UBE2E3, ASB1, SNRNP35, MARK3, NBPF10, STX7, NCF1, PARG, POLR3B, ZDHHC6, VPS33B, AKR7A2, TRMT61A, ZFYVE21, PPCS, ARMCX2, PARP2, KANSL2, MAPK13, LRRC8D, NFYB, ZNF253, CTDSP2, SETX, MMS19, APAF1, PRP4K, KLF2, TBC1D5, ZNF302, SLCO2B1, PYROXD1, DPH1, CWF19L1, DSCC1, COL1A1, FUCA1, NIT2, MAPK11, PMF1, DOCK9, PTCD2, NUP160, PTPN12, ANTKMT, SKAP2, PTPN22, UBXN2B, RPS19, MTRF1, ETAA1, PIGC, CDKN1B, HERC4, LIMS1, UNC50, TMEM39B, ST13, ADCY7, BMP8A, SNX10, ANP32A, PEX26, CCHCR1, LEF1, AMY2B, RPL36, AKAP11, PFN2, RASA4, DOP1A, PPOX, UBC, DVL2, BBS4, WTAP, TMEM43, MAGEA2, TRIM6-TRIM34, ZSWIM8, LONP2, MYH11, SLC25A36, GDI2, EFCAB14, HPCAL1, PCM1, SH3BGRL, RCBTB1, SCRN1, RPS28, FILIP1L, ASCC3, KIR2DL2, ECI2, PPIAL4A, TCEAL1, CARF, HNRNPD, AHCYL2, SLC25A12, TTC28, HEXIM1, NT5C, FLOT2, STAU2, CEP63, TMC6, DOC2A, ARHGAP45, GOLGA5, MUS81, INTS9, TCTN3, AGAP5, VNN2, RGS14, TCTN1, CLK2, PTPRO, TM2D1, VAMP2, PSMD12, WRAP73, PRRC2B, ING1, FXR1, PTGES3, TM2D3, TPD52L2, ICAM3, ZNF675, SPOP, BMPR2, GYS1, UQCR11, RABL2A, TPMT, MEX3C, LRIG2, SCGB1D2, HSDL2, DDO, PLCXD1, SNRPN, KLC1, GLYR1, UTP14A, ANXA11, WDR11, TUT4, CD63, PTPN2, CDC42SE1, ALMS1, DDX23, FCMR, ITPK1, GRAMD1B, IFT27, CYTH1, GTF2I, ZNF85, DDX52, ZBTB48, IFT20, ICAM5, PSD4, TXNIP, SNX17, IL11, P4HTM, H2BC5, PIP5K1C, APPL1, EHMT2, ARMC8, UCKL1, FDFT1, CMC4, ACSF2, TNFRSF1A, METAP1, DLG1, GSAP, FAXDC2, SERINC5, ADPRM, SYNRG, MLC1, USP13, ZNF839, DOCK1, CXXC1, KIR2DS4, SUN1, ZFTRAF1, PURA, AGPAT5, PDLIM2, GPX1, PCNX2, TDRD3, SAP18, AP3B1, SFTPB, DACT1, EXOSC7, CD200, RNPEP, OGT, PKNOX1, USP34, SLC7A7, TRAF3IP3, PDGFD, PEX11B, FMO5, DNPH1, LIPT1, SP110, ATP2C1, C1S, BABAM1, NPLOC4, FBXW4, AIF1, UTP14C, GSTK1, CRYZ, USP39, ATXN1, RPL13A, MYL6B, DOCK10, FANCL, XCR1, YY1AP1, FLT1, XYLT2, ORC3, ALAD, UBR2, UCN, KAT2B, SRSF10, URI1, NSUN6, RTL8C, CLTC, CTSK, PIBF1, SOBP, NUP43, GPRASP1, NARS2, GTF3C3, TMCO6, NPAS1, RPL27A, GMPR2, MAP4K5, SETDB1, APBA3, PKN2, VPS35L, DSC2, SLC7A8, WWC3, PLGRKT, ATP9B, SERPINF2, KPNA4, PRUNE1, RASGRP3, CNTNAP1, TP53I11, GPS2, GCN1, PPP6R2, THOC5, UIMC1, RPA1, PAK2, CDK5RAP3, CCND3, SQOR, TRRAP, ITPA, ABCB7, STX10, TXLNA, PCID2, IFFO1, GTF2F2, SSNA1, NBPF1, TMEM80, PPAT, ITPR2, POLR2I, ZNF75D, RANBP10, ALOX5AP, ZNF671, KCNN4, PTPN7, TMT1A, ENPP2, HNRNPC, EXD3, AIM2, CBX3, GOLGA8H, CREB3L2, ICMT, TTLL1, TRAF2, S100A4, GPATCH1, TMF1, SLC38A10, TAF5L, HMBS, ARHGAP17, LETMD1, ANGEL2, WEE1, CAPRIN2, PLCE1, PTPN21, EFNA4, CHKB, SNURF, FKBP3, ENGASE, GPHRA, CLMN, CCNL2, BCAS3, UGP2, WSB2, BAAT, CD3D, VSNL1, FARS2, TCF4, ARIH2, ZBTB1, CPSF6, CDIPT, ABHD17A, TSC22D1, UCP2, EPS8L1, LOC728392, MYO1E, SLC6A7, RABEPK, RPL24, PARP4, SNRNP27, NEDD8, IKBKB, CAMK1G, ZNF432, MGST3, PLEKHF2, E2F5, SFSWAP, GNG10, RBM4, MEN1, MSH5, DENND1C, RSAD1, SNX3, ZBTB7A, CPT1A, POLM, LCP2, NCF2, HS2ST1, LANCL1, TCP11L1, PIH1D1, FIBP, DEPP1, BCAS4, EIF4A2, ARHGEF3, NUDT4B, SPATS2L, OSGEPL1, MICU1, ANKHD1, JADE1, NUP210, PFDN4, RXRA, NIT1, RAP1GDS1, TAOK3, TMCC1, STARD7, CKAP4, ATP5IF1, NPEPL1, EXOC1, ELP1, PHB1, RHOT1, FAM149B1, TFEB, GNAI2, MTHFS, RBM8A, ZNF638, PNO1, NEUROG1, RNF141, H2BC12L, OPRPN, SUGP2, HAUS7, GYPB, RANBP6, TFAP2C, RPL21, BACH2, SGPP1, SLC6A8, SMIM7, LIPA, BSPRY, RHOBTB2, BUB3, ADRB2, DCTN1, VOPP1, STYXL1, MDH2, NACA, ERCC3, DPYSL2, SYNJ2BP, ERCC8, ACP1, TJP2, DCAF6, MCF2L, AGAP6, PIGV, PSMC2, PLIN3, CEP162, ZNF32, POLRMT, PAIP2B, ADTRP, LPP, GIT1, KHDRBS2, ARMCX5, NLRP1, KDM1A, EXOSC10, ZBTB32, ALDH6A1, DFFB, HADHA, ZEB2, GMIP, CDKN2B, AZU1, HK1, LILRB1, RIC8B, PATJ, ABCD4, LEPROT, FOXJ2, SGMS1, ZMYND8, ARHGAP5, CD6, SNX4, CDON, COPS5, CDC123, HMG20A, ROCK2, CHMP2A, ARAP1, TBCC, UPK1B, TCAF1, MAPKAP1, GLO1, DAG1, PTP4A2, SFMBT1, DNMBP, KLHDC10, RRP15, RRAGA, CAMTA2, ABHD14A, ACAP2, CNOT8, NR2C1, RRAS, MTF2, RNF220, MCCC1, SCAPER, ABI1, PHF11, PAPOLA, KIR2DS3, CTNNBL1, VAMP8, TCL1A, METTL3, AVPR1A, PMAIP1, ACTR5, SCNM1, INTS15, MXD4, SPEN, APH1B, EPN1, AGL, ENPP4, FBXO9, HIKESHI, NIF3L1, RPL5, SGSM2, OGG1, ARF3, CLIP1, TRMT1L, VILL, AMY1A, POP5, SSH1, CTLA4, RBBP6, ABCC1, RPL13, KIR3DL2, SFI1, FKBP1B, MTERF4, ZNF273, ARMCX6, NUDT9, SIRT7, FKBP8, ATP5MC2, CFH, PRMT2, ENTPD4, EEF1A2, VPS54, ATR, ACSL5, ARHGEF10L, HSPA1L, GBP2, LRCH3, HSPB1, RPL15, WASHC2A, DEPDC5, DNAJA3, NCLN, ZNF224, TXNL4B, TMEM267, CHRM2, RALB, KIR2DS1, SPG11, PEBP1, MDFIC, SLC67A2, ANKZF1, CDKL3, TMEM70, UGCG, CPT1B, TMEM222, PHF3, FRY, SPECC1L, PMS1, KCNC1, RPS24, SENP7, ATG14, KAT2A, SULT1A2, CASK, BTN3A3, EDRF1, ARL2, MUC8, AP2M1, TESPA1, KIR2DS2, DMXL1, ZNF117, DET1, FUBP1, TCF12, PEX19, ZNF217, KCNH6, HNRNPA1, CHTOP, NPVF, MZF1, MEGF6, ARTN, IGHMBP2, TRMT61B, CAPN3, PPP3CC, CRYGA, LTN1, UBE2Z, SLC38A6, OVOL2, RBM19, ZNF318, DUS2, EXOSC8, RYR2, SERF2, C11orf16, SKP1, RPS6, PRR4, NOL12, PI4KB, SH2B1, ARID1A, STK24, RETSAT, ZC3H11A, VAT1, PLCG1, ATP5MJ, AKR7A3, SLC25A37, EVC, ZMYM1, YJU2B, DYRK1B, SLITRK5, TMEM131L, VPS13D, HNRNPH3, SERTAD2, SEC62, ALDH3A2, TERF2IP, HDAC9, ZKSCAN5, DOCK2, DMAC2, ACVR1B, CCN4, NPRL2, BLNK, STX8, PRKRIP1, NAA16, FAM216A, RABEP2, ANAPC5, TAB2, PDSS2, SF3B2, USP6NL, BTBD1, EP400, IGFLR1, NBPF8, ATG12, STAG1, POLL, PLCL2, HMGN3, PRR14, ARGLU1, YKT6, ZNF428, TBC1D12, DTNA, XRCC4, HNRNPA2B1, C19orf53, MED13L, HEBP2, ZNG1F, SAP30L, SIGIRR, PUS1, RNF14, SLITRK3, ZNF107, CDKN2A, NDUFA10, RFXAP, PCMTD2, LUC7L3, THAP1, HECTD3, TMEM14A, PEX1, DGUOK, IFT57, PHKA2, UPP1, KRT85, S100A6, COQ6, RPS20, DPM2, CUL4B, SETBP1, TNNC1, TCEA2, RER1, CIZ1, TRMT11, MAN1A2, TGFBI, CNDP2, HLA-DOB, RBL2, PTPN18, ARHGEF6, UBE2E1, RNF130, SMAD6, CLDN6, PBX3, DPEP2, SLC75A1, ENDOD1, UBXN6, FCGR2A, UBE2I, PIGH, UCP3, TRAK2, ATP11A, ESYT1, CCS, PPP1R2, SLC48A1, WDR13, BICRAL, SCAF4, SLC7A6, POLE2, DBI, SPOUT1, FBXL5, IDH3B, COX11, SDF2, KIAA0753, RALGAPA1, FBXO28, AXIN1, SRSF4, TMEM134, CELSR1, KIR3DL1, NBPF15, HSF2, LMNB2, SCRIB, ABCA7, OPN3, SMAD2, TMEM254, CREBZF, ACACB, SCMH1, SPSB3, OGA, ASXL2, KIAA0040, ZBTB17, U2SURP, PLSCR3, GNRH1, ABCC10, KIF16B, CRYZL1, PELP1, GGTLC2, SON, ABITRAM, PAM16, RC3H2, APPL2, GOLGA8G, LUC7L, ZNG1A, ALDH5A1, LAMA2, UBQLN2, SLC8A1, RALGPS1, THSD1, SPG7, HDAC1, TBCCD1, CDYL, NFYC, IMP3, SP140, DNAJC16, MAN2A2, GGCT, ITGAX, RAD51C, MCUB, PHKB, TSEN34, CPSF1, CFAP20, RGP1, RS1, YEATS4, NSMAF, LSM4, MINK1, RGS10, TMEM230, SPG21, ZNF440, SH3BP1, RPL6, TBC1D3, KDM3B, BDH1, ATP6V1G2, CSNK2B, NBPF12, SFPQ, ZCCHC8, EIF4E, ZNF668, FOXN3, HSF1, RNF19B, TRAF5, MLLT11, EIF2B5, SLC35E2B, BCKDHB, TMEM268, IGSF1, TBC1D13, FAM50A, TRNAU1AP, ATF2, RABL2B, EIF1, ZNF292, TTN, ZFR, BAD, POLR2G, CUTC, SLC46A3, PHTF1, STAM, SETD1A, C6orf120, GGA2, EXOSC9, PTPN9, BTBD2, FBXL15, AP1G2, COL7A1, GABARAP, MSH3, CTSS, STAMBPL1, CRTAP, MIS12, GSTCD, SRSF11, WASF2, RRP9, FCGRT, CELF3, DNAJC24, C8B, IDH1, CCDC68, TTC31, SHLD2, SLC23A2, PNRC2, CAPN15, MTSS1, BCS1L, PARN, THYN1, MIA, IL11RA, NKTR, SLC19A1, FLOT1, C1orf56, BCAP31, CPEB3, TBC1D3C, SLF2, TADA2A, AK1, CDK10, ABHD3, ZNG1E, TUG1, PLA2G15, ATXN2, RNFT2, PARP12, TASOR, DUSP1, LIN37, OXLD1

Column: OTT-6-447-S4.xml.xls-t-test_p-value_threshold_0_01-Unnamed_70
Caption: Health. The fold changes of genes that were upregulated in cancer are also reported (**Supplementary Table 4**)  The fold change of genes that were upregulated in cancer
Genes (346): EZR, BCL7A, PLEKHF2, PPTC7, GRAMD1C, RACK1, DVL3, RBM38, NUMB, KANK1, CORO1B, TOX, ITGA2B, UCP2, TP53I13, PPP2R1A, ALDH6A1, HTR3A, MAPK10, WBP1, IKBKG, ZBTB33, PFKFB2, CCDC71, RHBDD2, SPI1, CFAP91, ZSWIM3, ASL, ZNF862, HROB, ARHGAP33, WDR13, SAMD13, FGFBP1, PRPF8, MIEN1, PHETA2, SLC35B2, SLC6A16, SLC2A11, CNTN2, SINHCAF, SLC39A10, VGLL4, ADAMTSL5, NUP210L, FOXP2, EP300, CLSTN1, SGSM2, ABL1, USP11, ZNF281, H6PD, NFKBIB, ITGB3, C19orf18, EIF3F, LDAF1, MED24, SLC25A6, PLEKHJ1, DMTF1, KRT10, BTNL9, RASL10A, BLK, TOX2, CCDC197, MIB2, RNF215, PCDHGA2, APH1B, HEG1, MANEAL, MCTP2, MXD4, DVL2, RAI1, SCRN1, DEPDC4, SLC15A4, SMARCB1, FGD3, CKB, GGT1, SLC2A13, IFT70A, SLC2A8, KCNN4, ATOSA, SLC39A14, OSBPL3, ZNF346, DYNC2I2, ILF3, IL4, PMM1, WBP2, GNB3, GPS2, MEF2A, EVC2, ANO6, KLHL14, FBH1, ZDHHC14, CHST15, HDAC7, ANKRD12, CSNK1D, PGS1, DENND5B, ZNF581, TRAPPC12, NMRK2, NELFB, ABHD14B, HGS, PAMR1, NCOA3, MSRB2, RC3H1, CDK5RAP3, MYO9B, MARK3, MUS81, DNASE1L1, NFIX, TSC2, PLAGL1, GPT2, AP1M1, TNK2, UBE2A, EVC, SYBU, CDH4, SNIP1, DHRSX, LRRK1, SMG1, WWC3, RIMS3, NBEAL1, LMO4, NSF, NKD2, CNR1, OXSR1, ATP13A1, SLC52A2, CAPN12, FAM43A, GNRH2, C9, NCOA1, SAMD4B, RAB40C, ZNF513, PCBP1, FAM50A, ATP6V1B1, FLII, ABHD8, CUX1, BCL6, FOXO1, CSNK2A2, MAP4K3, SS18L1, PDHX, DDHD1, SLC17A8, MT3, SLC30A4, MYBL1, CDHR1, SHCBP1L, AKAP8L, ESR2, PCDHGA7, ITPKB, RNF25, PIP4P1, SURF1, PHLDA3, EOLA2, HEY2, SYNE1, ATG2A, FRY, ZCCHC7, WASHC2C, TNFSF4, GDI1, ZNF671, PDE1C, SYNGR2, PON3, VEGFB, HAGH, TMEM102, FHIP2A, DEAF1, TFIP11, YPEL3, SYNE2, SMAP2, ARHGAP21, SOBP, MRAP, KCNK12, DEPDC5, RNF135, TADA2A, ATP2B1, NHS, TADA1, ZNF107, PRKAB1, FAAP100, FFAR1, ZBTB16, BBC3, PPP3CA, CBFA2T2, MRPS26, DZANK1, FAM3A, IRF2BPL, PPP2R5B, ZNF177, CTBP2, CD81, MORN3, MME, PUM1, DDX5, SMG9, LZTR1, KCTD11, PHF2, JDP2, SH3KBP1, USP6NL, CCL26, NEK6, RALGDS, PIAS4, H1-10, RNF185, TMEM33, ADIPOR1, TTLL12, TJP2, CCND3, SPEN, TRPM2, LRFN3, STK39, RAPGEF1, AMZ2, RAPGEF5, PTPN18, SENP3, VMA22, CDH16, NUMA1, MXRA5, P2RY8, AKAP13, PYCR2, SAV1, CAPN1, CCDC125, MAP4, EVI2B, FAM219B, ZNF768, HAPLN1, SWAP70, GPR78, BCL11A, ACTR1B, HAS1, UCKL1, DIPK2B, SGSH, TAPBP, SCN4A, PI4KA, AQP1, ELAPOR2, PLXNB2, SLC35A2, PRSS37, ATCAY, CPTP, PLEKHA2, DAXX, ZNF669, SNTA1, FBXL6, OTUD5, DENND1B, PRCP, SOCS1, ARF1, KCNMA1, GNPTG, TEKT5, MRE11, NUP214, SLC15A3, TYSND1, SSBP1, DICER1, ZNF608, MOGS, MRC2, PXK, BMF, ABTB1, ZNF23, DGKG, TRAK1, DHX33, MAP3K8, LCAT, RAD17, IFNGR2, CXCL17, SEL1L3, CAMK2D, ZNF687, ZC3H12D, ZNF251, RND2, BRD3, GGTLC2, ZNF358, DYNLRB1, BBX, ZBTB40

Column: OTT-6-447-S4.xml.xls-t-test_p-value_threshold_0_01-Unnamed_72
Caption: Health. The fold changes of genes that were upregulated in cancer are also reported (**Supplementary Table 4**)  The fold change of genes that were upregulated in cancer
Genes (884): SLC39A3, AXIN1, SH3GLB2, TMEM120A, RPS6KB2, IER5, SPIB, PRND, CAPN1, TUBGCP2, SLC35A4, OGDH, CLMB, KCNMA1, ACAA1, CBX4, RGL2, RNF185, AKAP13, KDELR1, CCDC137, INAFM1, POLRMT, RAPGEF1, RPUSD3, MRPL10, CAMK2D, NFIX, TCF25, LYN, DHRS1, RING1, PMPCA, MBD3, CAPG, PHLDA3, SPPL2B, ERCC2, HTT, NBAS, SYNCRIP, OXA1L, AAMP, IRF2BPL, RERE, CREB3, RPS6KA4, RNF216, GALNT6, FLOT2, PLEKHJ1, RPL10L, TIMM17B, MRAP, WNT6, OTUD5, CDC37, BTBD2, ZNF442, PRKCSH, SLC2A9, DPP7, ZNF12, H1-4, GPR78, TOP3B, PI4K2A, AIFM3, KLHL22, VRTN, IFITM5, DHX16, AKR1B1, DHRS12, TMEM9, PPP2R5B, DYNLRB1, NEB, GDF5, ABTB1, NAPA, DNAJA3, MAP7D1, COL1A2, CTSB, ECHDC3, GGT1, FDXR, DGKE, STK25, TMEM115, BCL2L10, MYO1G, PLEKHA2, UNC93B1, YPEL3, NTNG2, HLA-E, DNASE1L1, DGKG, DCTN1, MAP4, GMIP, TRAPPC1, DYNC2I2, PTGES2, TGFB1, PYCR2, CXXC1, OR1A1, DUS3L, LRAT, EMP3, PRPF8, TRIM28, SCYL1, MOB3A, ACOT8, FGD3, HPS6, DNASE1L2, BRD3, ICAM3, MAPK3, NSF, AKR1A1, HLA-B, EMC10, FUCA2, MRPL4, MBD1, VEGFB, TMEM147, MUS81, DDX24, TP53I11, TIMM44, PPIB, CAPZB, ISG20L2, ZBTB7B, HPCAL1, WNT3, FAM50A, BLTP2, NKIRAS2, ZBTB16, PDK2, APRT, SEC24C, MBOAT7, HCN2, PYGB, SEC61A1, ELOF1, AP1S3, ATG4B, LAGE3, ATG13, SIRPA, CHST2, PTTG1IP, DXO, MTCH1, ZDHHC18, ZC3H12D, FMNL3, NADSYN1, THAP4, EDC3, SYK, CUEDC2, MIIP, ERCC1, ALAD, PPME1, AKIRIN1, KMT2C, PRDM4, GM2A, NCOA1, R3HDM4, CST3, SPI1, PPP1R8, CTSH, SUGP1, PGF, BAK1, FAM3A, CSRP1, CCNT1, ATG2A, USP11, UBAP1, GNAI2, UBA1, CASP5, RAB40C, OR10H3, OR5AP2, SSNA1, STARD10, BOP1, PHB1, CD99, CDH4, PPEF2, SNX8, PSMD13, DNHD1, EIF4G1, PHETA2, DGCR6L, IKBKG, CHKB, HM13, GABARAP, NSUN5, JAK1, ATP6V1B1, TRPM2, HAUS4, PREX1, EIF2B5, ZSWIM3, DENND1A, NR2E3, HRAS, MIEF2, TRAF4, PIP4P1, STX5, ZNF581, SOCS1, ERP29, BCKDK, ZNF672, SF3A1, SNX27, LRRC61, ST3GAL1, PUM1, GSDMD, POLD4, NUP210L, NOC4L, XIRP2, HID1, NWD2, NSDHL, TOMM40, DDX41, GPR153, TBC1D22A, CLPTM1, RABGGTA, EEF2, SLC2A11, HGS, AMPD2, H2BC14, CYB561D2, APH1B, ZNF574, MRC2, KRTCAP2, FAF2, CIAO3, ATP6V0D1, GMPPA, F11, MIEN1, TAPBP, FERMT3, DHRSX, B4GALT1, HSPA13, CUTA, KAT8, FIBP, TMUB2, ATP13A2, AHNAK, ATF7IP, SDHA, SLC25A6, SRSF4, RHBDD2, JUND, UNC119, LPCAT1, RBAK, HYCC1, NAT9, ARHGDIA, PPP1CA, PTPN6, TRIM46, BMF, AKAP8L, DAXX, SMG9, E2F4, HACL2, SMARCD2, IGF2R, PABPC4, PCDHGA7, H1-10, TKT, NDRG2, MTG2, SLC15A3, GAK, AUP1, SGSH, SOFU1, NARF, PCDHAC2, INTS15, COMT, NPRL3, PSAP, GNB3, FXYD6, CAPNS1, NELFB, VOPP1, DYRK4, ST6GALNAC4, CLN8, CD81, OGFR, DRD4, SGSM3, PHB2, POLR3C, ORAI1, GPT2, ALKBH4, HLX, HOXA3, JMJD4, NT5C, IDH3G, AP2M1, TMEM213, UBN1, AP2A1, MANEAL, TOE1, NDUFS8, VPS39, ICAM5, CARD11, RAB36, EFEMP2, NMRAL1, MECR, SENP3, ATP5F1D, MZF1, TNIP1, WBP2, TUBA4A, MEPCE, FTL, MAP2K2, PAF1, UBXN1, TCF4, PCED1B, ATP2A3, ARHGAP25, GET3, RNF135, FLNA, EXTL3, GFUS, PPP1R18, DNAJC17, RAB42, RBM38, EDEM2, CDIP1, COQ8A, NFKBIB, RNF175, PLEKHG2, SCAMP2, TFIP11, EIF3F, FAM174B, ABCA6, HES7, ATCAY, ANKRD12, TRAK1, DDX11, ARAP1, PRKD2, KLF13, MRNIP, ASXL1, HMGCL, PCBP4, CTSD, MXD4, GDI1, LDHD, FBXL6, ATP6V0B, CCDC107, PWWP2B, DCXR, PPAN, GCDH, ZNF628, CYBC1, TRAPPC12, CAPN5, PI4KA, SPATA20, SLC39A10, VAV1, FLYWCH1, GPS1, CXXC5, MED16, ITGA2B, JTB, EZR, ARHGEF19, ZNF526, STRIP1, PCYT2, GGTLC2, WWP2, NUCB1, AARS1, ACTL8, EHMT2, NKD2, LIMK1, GOLGA6L10, PRDX5, DHX30, ASMTL, GPS2, NAPRT, SHKBP1, CHIT1, NISCH, PSENEN, OS9, CYC1, KEAP1, RNPEPL1, PACS1, CCM2, NSUN4, EXOC3, METTL26, DDX49, GTF2F1, WDR46, PES1, NDST1, NQO2, RAD23A, CSNK2B, SAMM50, ADD1, RNF167, DDAH2, TTYH3, ATP1A4, NAGLU, IKZF3, SLC37A4, FAM174C, ZNF335, NME6, PLEKHM1, ALDOA, CDH22, GNB1L, MOGS, PACS2, COG4, GGTLC1, PMM2, TADA3, ECHS1, DELE1, UGT3A1, SERPINF1, GRB2, ILRUN, CDC42EP5, VPS11, CIAO2B, TMEM161A, CTDSP1, GARIN1A, EIF2S1, PHPT1, FBXO2, IER5L, RILPL2, DRICH1, P2RX5, TARS2, SLC35E2B, MRPL46, SIKE1, TNFRSF13B, SMARCB1, MKNK2, PKIG, PI4KB, RPS6KA2, BCR, ZXDC, ZBED1, EXOC4, TRIM47, MYO9B, RPUSD1, OR6A2, DOHH, ARF1, PSMB3, H2BC3, MRPL28, TSEN34, UCKL1, ARRDC2, RPL27A, CIB1, HMOX1, TYSND1, AKR7A2, SPTAN1, MAP3K11, PLXNB2, SHARPIN, SMARCC2, TAF10, ZNF580, MRPL38, PPP2R1A, NUP214, PIGR, FICD, MED24, ZBTB7A, DUSP3, SYTL1, RAB20, HFE, ZFAND3, CD82, CYB5R3, ZNF512B, DZANK1, DGAT1, TMUB1, VMP1, CMIP, PSMD4, VGLL4, ESS2, ABHD17A, H2BC12, GJB3, MYL9, CSNK1G2, CKB, ZNF653, DMAP1, DVL3, RPS19, BRPF1, PRELID1, RALGDS, SRM, OGFOD3, ARMC7, TSC2, ABL1, AKT1, WBP1, PAOX, SPEN, SLX1A, AP1M1, PPP4C, CDK2AP2, RHOG, SELENOO, CMKLR1, NUMA1, C11orf68, ACP5, EPHB6, GAB2, C2orf80, ABCC3, CYP27A1, SLC45A4, NBEAL2, CERS4, RBM4, NPRL2, IFNGR2, DFFB, NPC2, COQ6, ARHGAP35, HRK, GGA1, RNF215, LURAP1, ACP2, SRGN, HLA-A, DUSP2, NOP2, LZTR1, NBEAL1, ARHGAP33, HLA-DMA, ECI1, MOG, MIB2, CPTP, RELT, PIAS4, TSC22D4, BCL3, PTPN1, HERC2, KCTD20, ADCK5, PGS1, CPM, RAB4B, ZNHIT2, MOCOS, SERGEF, SCAP, CIB2, PLEKHM2, ACAD10, CNNM3, AP3D1, CDC34, B3GALT2, ILK, MAFA, TMEM259, ANXA6, ZCCHC7, ARAF, UBA7, GPAT4, NAGPA, CDK14, PTOV1, LCE5A, GNPTG, SLC2A8, GRK6, RASSF1, TGOLN2, NUBP2, JUN, ZNF708, BBC3, TRAPPC2L, SMPD2, CYTH2, IQSEC1, ST14, CPSF1, PARVB, NDUFS7, PKM, JADE2, MAN2B1, BRAT1, APOBEC3C, BCAP31, LITAF, CYB5R2, HAGH, C8orf33, PCDHB10, DIXDC1, VMA22, STUB1, ABHD14A, TOM1, TAGLN2, MAP4K1, RRAS, COL9A3, TP53I13, CLIC1, SLC25A3, SURF1, MGAT1, PARP6, ANTKMT, PRR5, POLL, CRELD1, FBXW5, TECPR1, FPGS, PNMA8B, HEPACAM, GRINA, TMEM102, PARD6A, ARSA, ATP13A1, LAG3, EML2, MPST, MPV17, ATP1A3, LRRTM3, PRXL2B, PRPF19, FKBP8, BTG2, IVD, MPPED1, RACK1, CLSTN1, ANKRD16, ERGIC3, TTN, ZNF671, CTU2, IRF3, ING1, AKR7A3, PDLIM1, NINJ1, THTPA, ZC3H18, KIAA2013, PTPRE, LCAT, ZBTB34, ATG7, ATRAID, ATRIP, SLC35B2, LRPAP1, FLII, MADD, ZFPM1, BCL7C, DRG2, CYB561A3, TECR, UCP2, DNM2, CHCHD10, ASPSCR1, ARC, KCNC3, DLGAP4, MCRS1, FOXB1, PTPN23, MICAL1, ARFIP2, COL6A2, SPG7, CCDC22, RNF187, CACFD1, SH3TC1, PLAU, BLK, FMNL1, APEH, CARS1, PHOX2A, SYNGR2, CDK9, MSX1, GTF2A1, DBP, ADCK2, BSCL2, DUS1L, LMF1, CCND3, NEK1, SLA, SMAP2, HCFC1R1, KCNJ4, CYBB, UBE2M, LGALS8, MANBAL, ARPC1A, STAT3, ZNF768, SLC1A5, EFNA4, TRABD, VPS33B, TCOF1, MPG, VARS1, VPS37B, NR1H2, CSTB, MVD, EP300, DHX33, TCN2, JUNB, PLIN3, GTPBP6, CDH16, FAAP100, TSGA13, GEMIN7, ABHD14B, PRR14, NRBP1, AATF, TMCO4, CSNK1D, AKIRIN2, GNL1, SNIP1, TPRG1L, INSM1, CPT2, RECQL5, TM6SF2, SLC52A2, WDR81, KCNN4, RC3H1, BAD, PHKG2, PRDM7, CIZ1, UAP1L1, LRP10, CSK, NCOA3, MYO1C, NDUFA13, USP5, PARS2, BTN3A2, ATOX1, TUBA3C, CTSZ, ITPR3, BAX, FBH1, TNFSF9, ATP6V0C, WRAP73, MYCL, ATP6AP1, PRR13, AAR2, MAN1B1, GYS1

Column: OTT-6-447-S4.xml.xls-t-test_p-value_threshold_0_01-Unnamed_74
Caption: Health. The fold changes of genes that were upregulated in cancer are also reported (**Supplementary Table 4**)  The fold change of genes that were upregulated in cancer
Genes (134): WBP1L, CAPN2, AHSA1, HYAL3, STYXL1, SMYD2, VIPAS39, PLAAT3, SLC75A1, RRBP1, C11orf68, SZRD1, BTN3A3, AK2, TNIP2, CRIPT, MPDU1, PPA2, SDHC, RIMS3, RBP4, GBA1, RAD51C, TRPC4AP, RAB27A, ACTA2, RAC2, PRDX1, NPPC, TGM3, VRK3, M6PR, SYT11, HIF1AN, PUDP, BRINP2, GDF10, MLEC, MSRA, OGFOD2, FLI1, PTGER2, KCTD17, TARP, POP4, PCMT1, SAA4, FKBP2, CEACAM3, AAMDC, TRPV2, RER1, GPR37, TNFRSF9, ARHGEF26, STIP1, PREP, PSMA5, PSMD2, RNASEH2A, TXN, CRELD2, EPCIP, ITIH2, VIPR2, AIM2, TMEM214, TMCO1, SLC18A1, UBE2L3, EXOSC4, TBCE, TMBIM6, GABRA6, ELK1, CYB5A, KLRD1, CCDC22, GCDH, SLC7A10, ACOT13, FARSA, ME2, IER3IP1, CLIC3, BMPR1A, TOR1B, TMED9, TIMP3, ATF6B, DUSP2, G3BP1, FAM186A, RTF2, BAX, TOX, RAB4B, ACLY, COLEC10, HNF1A, PARK7, RRP7A, PIN4, GMPR2, TMPRSS2, CARS1, FOXD1, TMEM144, KHDRBS3, SPCS2, TM9SF1, GNL3L, FDXR, DPH2, EEF1D, FKBP9, APOBEC3G, TAGLN2, CCL18, KCNJ5, PDCD6, RNF19B, GRIN2D, EPOR, IRF2, ATP6V0E1, GTF2H4, YBX3, FKTN, ORMDL2, ALG8, RPN1, APEH, NCSTN
